Source: Rummagene, which extracts columns of genes from supplementary tables. Genes are given as human symbols even where the study used another organism, and not in the table's order.

Genes (157): LDHA, RRAGC, PTBP1, ERBIN, DMD, CSN3, ECPAS, SVIL, PPP5C, TXNL1, IDH3A, ATP5F1E, DYSF, LRP5, GPX1, RAB2A, SCN2A, VAPA, PDK1, LBR, GNAO1, VAMP3, GSTA4, PSMD7, CFB, TSC1, SAR1B, MAIP1, PURA, NME1, LACTB, MECR, GSTM5, RBBP4, MPC2, CD81, HNRNPU, SAA1, NCKAP1, GSTP1, CORO7, EHD4, NUDT8, PDIA4, GPX4, PTGIS, OTUB1, PCCA, PPIF, PERM1, LAMA5, GPD1L, AP2A1, LAMP2, PCBP1, TIMM44, RAB7A, PEX14, PTGDS, PAM16, ACAA1, PDK4, LAMP1, CNDP2, HMGCL, ABCC9, RFTN1, ORM1, CHP1, MTFP1, GP5, PRDX3, EIF3F, UBE2K, GPX3, CMC2, HSD17B10, AHCY, BAG2, CYP21A2, RAB3A, GMPR, CALM3, CLIC1, SNRPD1, RTRAF, PMM2, GLOD4, APOH, PSMD8, NUDT21, EWSR1, CSE1L, PDIA3, PALMD, FABP4, LIFR, EEF1B2, MYLK4, SSBP1, CAP2, HRG, NID2, UBXN1, HCCS, ANXA7, HNRNPF, ACAT1, PTCD3, TMOD1, XPNPEP1, HMGB1, SPTA1, ACY3, LAMA2, DDX21, HACD1, ATP5ME, UCHL3, PGM1, ZYX, CSTF2, AP1B1, FMC1, SACM1L, GSTM2, SPEG, ATP5PD, COMT, BAG1, KIF5B, PPTC7, CLIC4, COQ3, MT-ATP8, SDHB, TPPP3, PA2G4, PGK1, ACACB, RAB21, GNAQ, RPL14, BLVRB, IPO5, COQ7, RAB8B, DNM1L, RAB6A, MYH6, TCAIM, ANXA11, MYL1, SAR1A, ADD1, HNRNPD, FMO1
Column: mbio.03257-21-sd001.xlsx-Sheet1-T_Protein

Genes (30): ANK1, TUFM, TPT1, PEBP1, RAN, TIMM44, TPPP3, RAB6A, FXR1, ATP5F1E, PTGDS, SRSF2, ANXA11, GNAO1, HMGCL, FKBP3, GSTA4, DAD1, ANXA1, EIF3E, HMCN1, RAB8B, APOH, GSTM2, ELP1, TPM3, TAPBP, IRGM, XIRP1, XPNPEP1
Column: mbio.03257-21-sd002.xlsx-Sheet1-T_Protein

Paper: PMC8725598
